Source: Rummagene, which extracts columns of genes from supplementary tables. Genes are given as human symbols even where the study used another organism, and not in the table's order.

Genes (9): EDA, WNT10A, LRP6, MSX1, PAX9, LTBP3, TSPEAR, WNT10B, GREM2
Column: jcm-13-07328.nxml-Table_1-Abbreviation; jcm-13-07328.nxml-Table_1-Gene

Paper: PMC11642215
